Paper: PMC4961095
Source: Rummagene, which extracts columns of genes from supplementary tables. Genes are given as human symbols even where the study used another organism, and not in the table's order.

Column: toxics-04-00006.nxml--Gene
Caption: GPx3, and GPx4 were obtained from NCBI GenBank (Genome accession numbers are listed in **Table 2**)  Primers used for DNA Methylation AnalysisSOD1SOD2SOD3GPx1GPx3GPx4CAT
Genes (5): SOD1, CAT, SOD3, GAPDH, SOD2
